Source: Rummagene, which extracts columns of genes from supplementary tables. Genes are given as human symbols even where the study used another organism, and not in the table's order.

Genes (5): MCM3, MCM4, MTHFD2, PCNA, RFC1
Column: 41598_2022_24687_MOESM2_ESM.docx-3-Gene
Caption: did not display significant cell senescence compared with those in the natural state (Fig. **S1**)  Supplementary Information 2

Paper: PMC9686226
